Paper: PMC11779831
Gene lists read by software from the paper's tables and supplementary files (Rummagene). Names were converted to human gene symbols, whatever the organism studied; row order is not kept.

Column: 41598_2025_Article_86174.nxml-Table_1-Gene
Genes (8): MT-CYB, MT-CO1, TEX14, GNLY, MT-ND6, NPM3, MT-CO3, GZMM

Column: 41598_2025_86174_MOESM2_ESM.xlsx-Supp_Table_4-Unnamed_2
Genes (338): MT-ND2, PTGES3, TNFAIP2, EEF1A1, TMSB4X, NUP98, HNRNPA3, RPS8, DDX5, RPL36A, RPS13, RPL32, MT-ND5, FKBP11, PABPC1, RPS21, JUND, SVIL, ATP8A2, CHCHD2, GZMA, RPL15, ETS1, SYNE1, RPS2, SLC25A6, ANKRD12, RPL24, RPS28, RPS23, CEP85L, HS6ST1, CARMIL1, EEF1D, BIRC6, ACTR2, UBA52, ATP5MC3, ITGA2B, MYH9, DNAJB6, OST4, ADCY7, TIAM2, TGM4, RPS14, TCF7, PTK2, RPS27, FRMD8, GATA2, RPS25, CD247, EIF4A2, RPS29, RPLP0, RPL17, PLCB1, PPP3CA, GNG5, RPL35A, GZMM, NDST2, RPL27A, PTPRC, ARPC4, UBQLN1, LAPTM5, MT-ND6, HSP90B1, PRKD1, PRKCE, RPLP1, RPL6, TXNDC5, MT-CO2, RAC2, HPSE, VAV3, RPL9, EEF1B2, RBM23, UTRN, TPT1, ADGRL3, WDFY4, SATB1, NME2, ARHGAP18, ATP1B1, ADK, HMGB1, MACROD2, CHN2, HMGN1, TMSB15B, CD3D, RPL37, HMGN4, MARK3, SH3BGRL3, RPS3, RPL23, RPL29, PIK3AP1, EEF1G, MT-CO1, CELF2, RPL39L, RPS12, ERBIN, RHOA, PDE4D, ARHGAP24, CTSH, CXCL13, SNX22, RPL26L1, RPL38, RPS26, RPL11, HSPE1, RPL3, ARHGEF3, RPS27A, TARP, PRKCH, RPL23A, CNBP, YBX1, MT-ATP6, EBF1, DENND1B, GPX1, BCL11A, ITGAV, ARHGAP15, UQCRQ, RPL27, PRDX1, RPL7A, RPL19, RPL12, HSPA5, JCHAIN, RPL31, CNST, ANO3, RPS10, ANKRD44, SAT1, PPIA, SPIC, MT-CYB, TF, MARCO, MCL1, SDE2, HERC1, TMED2, PTMS, SSR2, EFHD1, RPS4Y1, EEF2, TPM2, ATP6V0C, HDC, LRBA, CR2, HSPB9, SPTY2D1, KLF12, DSE, CD44, RPL18A, TRPS1, CALR, TUBB1, CTSG, RPL13, RSRP1, SLC45A3, RRBP1, PDIA4, FTH1, TNS1, IGLL1, RPL34, MED13L, RPS15A, IFI6, P2RY8, OTUD1, RASA3, RPS24, MBD5, NMRK2, GRAP2, RBBP6, PMP22, RPL7, TBXAS1, ELMO1, TIMP3, FBRSL1, MAFB, FOS, MT-ND3, ITGA4, CUX1, AFF2, H3-5, RPL10A, HEXIM1, HDLBP, MANF, HSP90AA1, MARCKS, ITPRID2, RPL4, CD164, HSPA4L, SSR1, BRSK1, TLN1, SLC40A1, LYZ, SEC61G, HDAC9, RPL30, TSPAN4, PDE3B, EIF1, NPM1, CCNI, RPS20, THEMIS, FUS, RPL21, BTG1, BASP1, ENO1, JARID2, RAPGEF2, ACTR3, PNRC1, ECM1, FOXG1, FOXP1, ESRRG, RACK1, GNLY, PAG1, RPL14, TBL1X, FNBP1, TOMM7, RPSA2, DNAJA4, KIFBP, DIAPH2, CDK14, RPS6, OAZ1, ZEB2, FCER1G, DOCK10, IFI30, SLC6A6, SH3PXD2A, PAX5, TFPI, ATP5F1B, HLA-DMA, AKAP13, CREB3L2, NCOA2, LCP1, BIN2, NRK, RPL22, RPS3A, MT-ND1, IKZF2, RPLP2, MPL, BCL11B, RPS6KA3, SEC61B, KMT2C, KCNMA1, DOCK2, TMEM131L, MZB1, H1-0, RPS17, CD74, KCNQ5, KCNQ1, CSTA, FYN, RPL37A, SERP1, RPL5, PPIB, IL7R, ARID1B, ZNRF2, SH3KBP1, RPS15, PTMA, RPL8, DSTN, TOX, HIVEP2, RPS11, TCF4, MEF2C, PDE7B, MYL6, RPL36, GAPDH, ACTB, HSPA2, ATPSCKMT, MT-ND4, LPP, RUNX1, ITGB3, NAAA, MT-CO3, CBLB, PLCG1, PREX1, RGS18, HSPA8, RPS16

Column: 41598_2025_86174_MOESM2_ESM.xlsx-Supp_Table_5-Unnamed_1
Genes (947): EMB, HINT2, BUD23, VAV3, CD74, SEPTIN9, PPIG, SNX22, ARB2A, CBX5, HSP90AA1, RAI1, PDZD8, CYBB, PITPNM2, NEO1, CCDC50, MTHFD2, TMEM123, PTGER4, SLC6A6, AGBL1, TESK2, OST4, RIF1, PTPRC, NAB1, RPLP0, IFIT5, ICOS, RAD23B, SLC9A9, E2F2, LSM8, JCHAIN, HVCN1, TUB, CCL26, SDK1, MCPH1, SNX10, UBFD1, CRLF2, BIRC2, ALG6, DOCK4, EEF1B2, EIF3I, SGK3, ABCG1, HJURP, QTMAN, MAFB, LEKR1, GRK4, BTF3, KLF6, LMNB2, ATPSCKMT, MAN2A1, FEN1, ST8SIA2, MAPK4, ANXA2, RIPOR2, RPS7, PPID, SLC25A47, RFFL, GPR35, SOD1, CSTF3, NR4A3, GMDS, NRTN, MMAA, TRIM25, PIK3C2G, SAMD9L, SLC12A2, POLA1, BCL11B, NR1D2, SMC2, PTK2, APRT, CTLA4, DPH1, CALM2, PPARD, CR2, IFNGR2, TRANK1, UBE2L6, NT5C2, SLC38A2, NR4A2, CCR5, GRK7, CENPP, HMGB2, VPS13D, CD79B, CAPZA2, CERS2, MRPL24, TMSB4X, SNRPN, ERRFI1, SGO1, MYO1B, RFK, H2AZ1, HLCS, NUDT16L1, RUMY1, PAK3, EOMES, CBLB, ALOX5AP, NOX4, INPP4A, JARID2, TPI1, SUMO3, LDHA, NIPA2, UBE2R2, GNAI1, MRPL50, RADX, BAK1, CCL5, DCK, CENPW, SMAD7, LY6E, CSNK1G2, ABCA1, NPM3, PIK3CB, BCL2, STARD8, DBI, FOSL2, MYO5C, PHB1, TASOR, POLR2L, FBXL17, FNBP1, PKLR, ARHGEF12, NAV3, OSTF1, DNAJB1, KIF5B, EPB41L2, GKAP1, GNLY, UBE2U, ADGRG1, SNU13, NFATC1, ZC3H12B, SYTL3, YTHDC2, MT-ND3, TACC3, NOP16, CLTA, ARPC4, RPL34, USP10, BRCA1, TPM4, SAT1, GINS1, MAPRE2, TIAM1, PRELID1, FBRSL1, LRRC4C, UBE2N, HNRNPM, EMP1, SLBP, RAP1GAP2, ZC3H12D, TFDP3, RERE, PPA1, GIMAP6, GSAP, ATP10A, SARS1, CTSG, ABHD17A, TIMM17B, MT-CO2, COPS9, ZSWIM6, KCNQ1, SLC7A6, MRPL54, NR3C1, UHRF1, DENND1B, HMGN1, RMC1, MYO1D, HMGB3, DNAJA4, MT-ND1, KCNQ5, RHOB, HELLS, FKBP5, S100A6, PBK, MAD1L1, NCALD, MRPS33, ATP6V0C, EEIG1, HSPB9, PSME4, IL20RA, GZMA, LRRC34, RPS15, CIT, IFI27L2, UPB1, BYSL, SH3BP5, SNAPIN, RPRD1A, SATB1, FRYL, RSRP1, PELI3, PER2, SCUBE2, PPDPF, PLCG2, KNOP1, ESPL1, ERCC8, TBC1D15, RGS4, COL4A2, TPT1, DENND2D, KIFC1, GNG2, MED29, RAB6A, HSPA4L, MAML2, WASF2, GPR155, HLA-DMA, EEF1D, MT-CO1, FANCL, TOMM6, SUPT4H1, PSMB5, RPS2, FRMD8, PARP14, TLE4, TERT, TSHZ2, NCOA1, RPS6KA2, PRR5, DUT, CDC73, PPCS, ARHGAP27, SEC61B, MCM2, CCDC57, LYZ, KCNMA1, MYL6, SWAP70, MLLT1, IRF1, NRP2, ZCCHC7, MANF, PFKP, FOXO3, LARP4B, NMT1, EPB41L5, NAA35, RPS10, ATP5MC3, XYLT1, DNMT1, H2AZ2, RANBP1, ACP1, GBP1, BASP1, ENAH, TTC32, FANCE, UQCR10, RPL29, FYB1, NCOR2, PIGBOS1, MYT1L, PRG4, PA2G4, CDK14, PHLPP1, WDFY3, MAN1A2, DPH6, B2M, FNIP1, MCTP1, MYO18B, HERC1, ZMYM3, SLC5A1, HDAC4, VPS54, FGD4, AIG1, STAT2, BABAM1, IRF7, EIF4A2, NFKBIE, UQCRB, KARS1, CCL1, TOP2A, PML, ZFHX3, FGL2, ARSG, TPX2, GZMM, ITM2C, ARRDC3, SMC3, MOB1B, LONRF1, G3BP2, CSF3R, JAK3, RNF213, HOOK1, RPL14, NHP2, FAM53A, NCAPD2, HSPD1, CD6, GFPT2, FAM107B, SYNM, SLC41A1, ARHGAP24, VIM, ZEB2, MTREX, CD5, BMAL2, FAF2, PPIP5K2, DDX60, UNKL, RPL8, DPF3, NEK10, LRMDA, NEURL1B, TCF4, HSPA2, SH2D1A, FCHO2, PLK4, GADD45B, SLC7A5, GPATCH2L, FNDC3B, IGLL1, TAL1, NFKBIA, JDP2, MTFP1, MAML3, KHDRBS3, LCLAT1, SH3KBP1, MRPL51, HEY1, SELENOH, KIF15, UQCRHL, MT-ND2, PPP1R12A, ASS1, SLC24A4, CENPE, SGSM2, PMAIP1, PPARGC1A, KLF12, FYN, FBXO11, CHCHD2, TNFAIP3, LIPA, NCKAP5, PDE4D, ITGB1, BAZ1B, NUP98, CCL19, RFC5, WDFY4, ATP1A1, ANKRD10, THYN1, DCP2, SNRPA1, HYPK, EZH2, TSPAN4, GBP7, SRM, SLIT3, DCLK2, PAG1, BCL11A, BTG1, ADRB2, LRP8, KIFBP, ERC2, ARPC1B, IP6K2, CENPF, RPS3A, MYC, ZBTB47, CCR2, TAT, LPAR6, GRAPL, PGK2, LDB1, JUN, MCM5, CHCHD6, SACK1F, TRABD, MAN1A1, PFKFB3, CCND3, RUNX3, ABI1, TARP, IER3, ECM1, SLC22A3, DISC1, MYO1F, GAPDH, PFDN5, RORA, KDELR2, STX7, PJA2, SUGT1, INSC, P4HA2, TIMM8A, CD226, PRKCH, SLC38A12, HIC2, SRRM1, CASS4, GMIP, PIK3C3, MARK3, RPL22L1, HCLS1, ENO1, MZB1, EIF2AK3, LFNG, TG, MSRB3, CYP27C1, YEATS2, PHF19, P2RY8, ARMC9, TP53INP2, ST8SIA4, EIF3F, KLF9, EBF1, TMPRSS2, KNL1, BRSK1, RPS11, TNN, ZFYVE21, CDK1, AFF2, RAD21, NFKB1, SLIRP, SESN3, ZHX2, TOX2, RPS25, IL13RA1, IPO7, CALCA, NDUFS2, NUP50, ANTXR2, EZR, LNPEP, PSMB4, MT-ND4L, N4BP1, BOLA3, BIRC5, MRPL12, IL7R, SPTY2D1, H4C15, PIK3R6, MBP, TMEM258, ASPM, RPL37, PTGES3, ZBTB20, ADK, ATF4, RAN, ACTB, SELP, HEXIM1, SLC5A6, PDE3B, NSA2, SOCS6, ALYREF, TF, NDST4, MAMLD1, ANKRD12, GAK, KLHL3, GNAT1, MYO1C, AOAH, FGF12, ADAMTSL3, SLC22A1, CHD7, DOK6, INHBE, GLCCI1, EPSTI1, RPS6, GMEB2, MT-ND4, C12orf57, DNAJB6, NTNG1, CACYBP, TNPO1, KDM7A, PPIA, JAK1, STAT1, SPOCK2, PTMA, NPM1, RBFOX2, ERN1, CACNB4, TCF7, SSR3, PHACTR1, LRRFIP2, SNRPE, CCT3, POP5, RASA1, VEGFC, IRF4, KDM4C, FCER1G, CNTN5, HMGN5, HHEX, LYN, PTPRS, RNF128, FGF18, MT-ATP8, SRP14, SLK, IFI35, LDHB, RPL31, EEF2, ROCK1, KIF18A, CREG1, SLC44A1, NUSAP1, IRAK2, BCAT1, PDE7B, RASGEF1A, UPF2, LAMTOR2, FBXL2, ACIN1, C1QBP, TLN1, TBL1XR1, SLA, PRC1, HMGB1, ACSL3, NIP7, ARHGAP39, OSBPL7, MAP7, ZNFX1, HIPK3, PGAM1, SDHB, RAP2C, MXD4, PCNA, ELOF1, EIF1AX, AUH, RPS6KA6, TKTL1, CKS1B, ATL2, LAMC1, THAP10, POLD4, SESN1, PCLAF, RICTOR, TRPS1, DAPK1, ASAH2, IFI6, ARF6, ARHGAP15, MCRS1, CISH, NUCKS1, CDC14B, ARID5B, NUF2, WNT5B, GZMK, ARL15, CHURC1, HDGF, UBE2V1, UST, RBPJ, ARAP2, CAMK1D, MEF2C, MIF4GD, CBX2, MZT2B, GOLPH3, SNX24, RUVBL1, ELMO1, CLASP2, DUSP1, RPL27A, SLC4A7, CRB1, C2CD2, SLC43A2, MGAT3, LRR1, H3-5, HTRA1, S100A10, SH3PXD2B, DAZAP1, CD3D, HERPUD1, CYRIA, RPL27, SNRPF, EIF5A, RPL17, ARFGEF3, NYX, HMGN4, PCSK7, NDUFB7, ACTR3, RGS1, TRPM3, AXDND1, RPS23, SNRPD3, PCGF3, PRDX1, TBCE, ABCC1, NEDD9, SOX13, DND1, SYNCRIP, CXCR4, RSAD2, ATP2B2, H1-0, STAT3, CCNB1, MT-ND6, MRPL21, TNFRSF9, HSPA8, CDCA3, DDIT4, LSM6, CSNK1D, MPHOSPH9, DNAH7, TRAT1, SINHCAF, TPD52L1, RYR2, ZFP36L1, TOMM5, PRKAR2A, IGF2BP3, ZBTB21, RAB43, PIK3R1, CCT7, ZBTB32, HMOX1, TMEM131, PRKCE, DDX5, SMARCE1, ALDOC, HNRNPLL, HIF1A, TAP1, STAT5A, HIPK2, NR4A1, MRAS, DDX43, RPL13, ARID4B, HS6ST1, RRM2, PAPOLB, CYCS, ANXA1, ITGA4, TMPO, MIS18A, RUNX2, INTS5, GNAI2, DIAPH3, ETS1, SPIN1, HBA1, ZMIZ1, SLC1A2, ERH, MT-ATP6, SIPA1L1, PID1, CENPC, MTSS1, MT-CYB, GRK2, FOS, HIVEP2, CNBP, UTRN, KIF11, PTH2R, CMIP, BHLHE41, LRP2, SPAG5, PREP, IL18R1, PECAM1, COTL1, ARHGAP21, MT-ND5, TMSB15B, RXFP1, NEB, PLCL2, PPP3CA, EEF1A1, VMP1, TNIP2, OTUD1, RCL1, TANK, RPS4Y1, YRDC, SLC2A14, RPL21, INPP4B, RPLP2, MT-CO3, OASL, MAP3K2, STAB1, APOOL, COL9A2, TNFRSF1B, INCENP, RUNX1, HSPA5, TAP2, PRTG, MIF, SH2D6, SPSB4, RPL7, MBNL1, SRGAP3, EEF1G, IRS2, ETV6, PHC2, SNRK, TNR, PCMTD1, DDX3X, TCP1, TOX, HIVEP3, ATP2B1, DISP3, FUS, SETBP1, SNRPD2, RNF216, RBBP6, TNFSF8, MGAT5, SIPA1L2, ZMYND8, DGKI, SPINT1, HAT1, DUS1L, ARHGEF3, SLC16A10, PPIB, CCNL1, PLXNC1, EIF1, CNOT2, PITPNA, ZNF521, KCTD6, ORC5, MRPL18, SHOC2, TP53BP2, NDUFB1, MAP3K5, FN1, NASP, CRYBG3, IFNGR1, RHOA, ARHGEF7, TRIM71, NDUFA13, NMRK2, HSPE1, HSP90AB1, ATF3, NUCLEOLIN, SMCHD1, CTSC, OSBPL3, HDAC9, FOXG1, MCTP2, IKZF2, RPS16, AP3B1, SIK1, RECK, HPF1, BCL2L10, RNF217, PIK3AP1, MRPL20, MYLIP, RPL30, DOCK2, MKI67, MTMR11, DLGAP5, PDSS2, RFC4, ADNP, RAPH1, TXN, POLR1D, MRPS21, HERC4, JUND

Column: 41598_2025_86174_MOESM2_ESM.xlsx-Supp_Table_6-Unnamed_0; 41598_2025_86174_MOESM2_ESM.xlsx-Supp_Table_6-Unnamed_8
Genes (128): ST8SIA4, TAP1, SPTLC1, UBFD1, HSP90AA1, L3MBTL3, IL2RA, PIK3C3, SETBP1, EEF2, TMSB15B, LDB1, NFATC1, BCAT1, AP3B1, MT-CO1, CDK6, IL18R1, MT-ATP6, ARHGEF12, TARP, UBAP2, BASP1, IFI35, TAP2, PDE4D, WASF2, IKZF2, LCORL, VCP, LDHA, FUS, RPS6, IFI27L2, QTMAN, KCNQ1, DDX5, ZSWIM6, MT-CYB, ITGB1, IL6ST, MT-ATP8, PRG4, RASSF5, HNRNPH1, MCTP1, MSH3, STAT1, SLC38A2, CRIP1, SLBP, IQGAP2, LRP2, MT-ND6, CD6, S100A10, PREP, GBP7, SYTL3, ROMO1, ZMIZ1, MYT1L, LAPTM5, ZC3H12B, ZCCHC7, SDHAF2, IL7R, HDAC4, CD74, SNX24, CBX2, RUNX2, RPL29, RASA1, SLC2A14, RPS20, LCLAT1, RPS6KA2, TOMM7, KLF9, FRMD8, PRR5, MT-ND1, FOXG1, CORO1C, NXF1, NAV3, TOX2, ZC3H12D, MT-CO2, SLC9A9, RNF130, RUNX3, COL9A2, GPX1, TOX, RPS23, SPRTN, PDE3A, B2M, IFNGR1, IGLL1, AKR1B1, PTGER4, KLF12, JCHAIN, STMN1, KSR1, RPS11, SLC22A3, HSPD1, HMGCR, MT-CO3, RPS4Y1, HSPA5, PIM1, POLDIP2, TEX14, CDC42SE2, CCR5, EML4, RYR2, MAP3K2, TOMM5, GNLY, MAN1A1, MCTP2, BATF

Column: 41598_2025_86174_MOESM2_ESM.xlsx-Supp_Table_7-Unnamed_0
Genes (1449): COPS3, TAP2, IRF7, CENPV, DAP3, WWOX, TAGAP, ALYREF, MCTP1, C1orf52, CCND3, MAP2K2, ATP5PF, CX3CR1, CLNS1A, CDC26, TMEM126A, SH2D6, PPP1R16B, P4HA2, FOXG1, ATAD5, SPTY2D1, MICAL3, TOMM22, CXCR4, FREM1, PDCD5, POLR2F, VDAC2, TXNDC17, SNAPIN, ATP2B2, PRC1, VPS26B, CSRNP1, TYMS, HSPD1, RANGAP1, FER, FOXP1, KDM5B, CD4, PTPRC, GCSH, IL18RAP, LIG1, CD8B2, PPIF, MTMR10, TOMM5, RNF38, HIPK2, RTRAF, IGF2BP3, RFC4, POLR2K, ABTB3, SH3BP5L, GRPEL1, TRAPPC2L, NOP14, MRPL28, JADE2, MIS18BP1, PBK, TMSB15B, DNAJA4, LGMN, TNFRSF9, KLF6, DCAF6, NUDT4, CDK6, SELENOK, PSMD6, IPCEF1, RREB1, ATP11C, GBP7, CALM2, ARRDC3, PRG4, ASNS, PARP8, ATP5F1B, STXBP5, ITPA, KIF2C, ABCA1, EEIG1, CCNF, CCR5, VSIG1, NDUFB3, TNRC6B, SH3KBP1, TEPSIN, PTTG2, GABPB1, DOHH, MAP3K2, NOP16, RIPOR2, UBE2L3, STIP1, GIMAP1-GIMAP5, SNRPE, TAF13, SKA1, MRPL55, HDAC7, THEMIS, GLRX2, MT-CO2, ZBTB37, NRIP1, HJURP, CDC14B, SLC29A1, ATP10A, HMGB3, LYAR, NFKBIE, TMEM131L, ZNF462, PCBP2, PTPRF, GCNA, ACTR6, MKI67, THOC3, HMBS, KNSTRN, STMP1, PPIA, KLF9, TMPO, PGAM1, COX8A, SRSF2, PPRC1, SLCO4A1, EIF6, RPS6, MGLL, KCNQ1, RFX2, MBNL1, ADCY7, NDUFS6, CCT4, H2AZ2, ABCA2, PRKN, PSMB5, LYPLA2, ATP5F1D, CNTN5, UQCRB, QPCTL, UQCR11, NR4A2, TMPRSS2, RAI1, RASSF1, FBXW7, SMAD1, NAA40, BABAM1, HAT1, DIP2B, RNF19A, CS, IQGAP2, LPP, IMP4, CDC20, RACGAP1, UBE2H, INIP, VPS72, RANBP1, NMI, PAG1, ACTB, TNRC6C, DGKI, CDCA7L, UMPS, FASTKD4, CDKN2C, PRPF19, GNG11, UQCRQ, DYM, SLC9A9, PSMA5, ADH4, ATRAID, MEF2C, ATP5ME, CAB39, CENPK, TG, RAC1, BCCIP, HYPK, SEC61G, ARID5B, NDUFB6, PSMB3, SH3RF3, NT5C1B, NUCLEOLIN, PDIA6, CENPF, TIPRL, TFAM, ANKRD11, ORC5, FRRS1, MCM3, TRAP1, REL, EEF1AKMT1, SEPTIN9, GRK2, CHCHD4, TNPO1, LIPA, ARHGAP24, SAMM50, MRPL57, TRAIP, C1QBP, COX6C, OPA3, COL25A1, CD44, PIGBOS1, CD28, NUTF2, P2RY8, GMNN, PTK2, SNRPD2, RPS4Y1, CPSF4, LDHA, DTL, OGFOD1, MARCO, KDELR2, PSMC6, SMAD7, USP14, MACROD2, UBAP2, STX11, SPTBN1, SMAP2, TLE4, IFI27L2, MYH9, TCP1, LSM5, DDX5, ARPC1A, ATP5MG, MYLIP, TMEM258, FAS, CLSPN, BMS1, DNTTIP1, CCL1, EZH2, MBP, COPS9, CENPP, EMC6, BZW1, CNBP, GNG4, SLC12A2, HIC2, NUP50, RPSA2, PGK2, BCL2, STOML2, PKMYT1, MCM4, IRF1, SLC25A5, MTHFD2, RABEP1, MAIP1, SOD2, FAM174A, LSM7, LITAF, BOLA3, TBL1X, LRRFIP1, DOK6, SYNE3, KCNK7, CRYBG3, PSMB1, MYBL2, BAHCC1, SIGMAR1, MTREX, TMEM131, POLR1D, PSMG1, PPID, GLIPR2, INPP4A, TENT5A, ATP6V0D1, DISC1, PSMA7, PPIH, IL17RA, PTGES2, LDB2, RPS11, NTNG1, HK2, NUDCD2, CCDC6, SEC11C, KCNQ5, PHF2, MRPL17, PKN2, MRPS23, VMP1, PSMB7, MRPL51, EIF2S2, IL20RA, PSMD4, DIAPH3, PRKCQ, ZCCHC24, BAZ1B, MRPL32, PKLR, PHB1, HPRT1, NDUFS8, DRG1, DGKQ, PCLAF, RPLP0, ZFP36L1, CCNG1, PDIA3, GNE, ABHD17A, CALR, PPIG, TYW3, CDKN2A, PDE3B, RPS25, UBASH3A, MT-CYB, STK38L, PSMD12, RPL22L1, DUT, PFKFB3, YRDC, PHACTR1, AP5M1, KIFBP, DDX60, PSMA2, POLA1, SNF8, NDUFAB1, EPSTI1, CIAO2A, RICTOR, JAGN1, MLST8, EIF1AX, SARS1, EIF1, ITGA4, DNAJC7, PSD3, MRPL33, SSBP3, KNOP1, SMAD2, ZBTB32, PARP1, ABI1, SSRP1, MAGOH, MRPS33, SET, BCL2A1, FMNL1, KPNA2, ZBTB38, SDHD, SPC25, GSTO2, RNF144A, RAB6A, PMVK, MARK3, NAV3, PRDX3, ATRN, TGM4, CCR6, RFC2, ZNF704, PTPRG, PPP2CB, RPL19, ELOB, TXNL1, KIF23, TPM4, MYO1B, CDC6, SLC5A1, UBL5, H1-0, BRSK1, NDUFB5, MRPL14, PTGER4, MRPS21, LDHB, CD6, BYSL, NRP2, STAT5A, NUP35, ANP32E, CDCA3, KLF13, CENPW, PPP6C, RUMY1, RGS1, NFKBIZ, CPT1A, SMC2, CTSC, SNRNP40, GIPC2, UGDH, EMG1, MRPL48, GPR132, BRIX1, EI24, EIF4B, ST6GAL1, POMP, CDV3, TTK, RUNX1, CAPZA1, VPS13B, MRPS26, SIVA1, STARD8, SNRPF, GDF3, CELF6, PRKCD, EOMES, RAD23B, GZMA, ADAP1, RPS23, KIF16B, TOMM6, MRPL2, NDUFA5, PRDM1, PJA2, DAZAP1, GRSF1, GAK, GNG2, MCL1, SOX13, SLC44A1, MLLT6, PCMTD1, TK1, LMNB2, MRPL24, TIMM23B, STK4, KIF18A, OST4, PPARGC1A, YBX3, CLIP1, EEF1B2, CNPY2, TPI1, HSP90B1, CREB3L2, ACTR3, TEX14, SSBP1, PTMA, JCHAIN, SEMA4D, TEDC1, IFNG, AHCY, DPCD, EIF2S1, NDUFA7, SPAG5, CDCA7, OXCT1, SPINT1, ADD3, UHRF1, CCNB1, ARPC1B, FANCL, CACYBP, RPL5, HTRA2, SSR2, COG5, MBD5, PTMS, PSMD1, TAP1, NDC80, TIMM13, BAK1, LSM3, PTP4A2, DLGAP4, NCAPH, AKAP13, MIF, NDST1, PSME3IP1, HAUS1, HLA-DMA, PPIL1, ATP5MC2, THAP8, ARHGAP17, CD38, KMT2E, DCK, RAP2C, EXT1, AUP1, SLBP, LYZ, EIF4EBP1, RUNX2, UTP3, FTSJ3, FBRSL1, SMARCC2, PNRC1, GPX4, ENY2, INTS5, NREP, NOX4, PGD, SELENOH, FDPS, GHITM, ANKRD6, SELENOM, POLR2I, KIFC1, RNASEK, TAGLN2, PRELID1, RPS7, HEY1, DPY30, LMF2, SNRPN, CXCL13, RPS16, UQCC5, S100A10, NFAT5, TIMM10, WDR77, PDCD4, ADAM33, LRR1, FADD, PTPN7, NHP2, HMMR, CENPH, S100A6, SYNCRIP, ZC3H12B, GZMK, HINT2, MRPS15, CENPE, SNX12, TRAF3IP3, USP5, PDRG1, RAC2, TRPS1, HSPB9, DDX25, TESPA1, KPNB1, PPA1, SPCS1, ZNFX1, POLD2, ERH, CRIM1, GFPT2, TBKBP1, CRLF2, TMEM141, PPP1R12A, IFI35, PAX5, RPS29, CCT6A, SNU13, CCNA2, PICALM, MAPK4, SLC24A3, HMGN5, GPI, AZIN1, ASXL3, UBE2L6, CHD2, NCALD, WDR5B, CUEDC2, YTHDC1, ZMIZ1, RPL13, CENPC, DEPDC1B, CCT7, HASPIN, MTCH2, ATP5PD, SDHC, NHSL1, PLK1, GBP1, INTS13, ANP32B, MAP3K1, TOP2A, NAA15, SLC22A3, ST8SIA1, TBL1XR1, GINS1, KMT5A, MRPL27, COX6A1, ZBTB20, CD3D, MT-CO1, SMDT1, TET1, UTRN, PFDN5, PTH2R, SLC5A6, KNL1, LSM8, VPS13C, HNRNPM, JAK1, PNRC2, PPM1A, MT-ND1, SUPT4H1, HIGD2A, ATP9B, ZHX2, MRPL54, SPCS2, SLC6A6, H4C15, ATP5PB, RHOB, PREP, NACA, KIF20B, HSPA9, LRRC34, HSPA2, PPCS, NDUFA6, TNFRSF21, UBA2, GAPDH, NCAPD3, MGMT, BUB1, FARSA, LCORL, ITGB2, HSP90AA1, NUF2, LEF1, PITPNA, RPA2, ANKRD10, ASPH, UCHL5, DNAJC2, ESRRG, RBM3, HSPE1, CELF2, SPIN1, NUDC, WDR76, GNLY, UQCRHL, GGA2, NFKB1, FBXL17, NASP, POLR2L, SELP, UGT8, CD226, YBX1, TOMM20, AHDC1, ARHGAP45, PHB2, PTPRA, CD7, MAF, MTSS1, AP1S2, ACTG1, ASCC1, NFATC3, TNFRSF25, ATF4, SSH2, FKBP5, PSMA6, LRP8, CCNL1, LIN37, DDX27, TIMM8A, JUN, PPA2, NDUFB4, TIMM9, OGG1, PSMA3, SESN1, FBXO5, MRPL21, ZFAND2A, ITGB1, SKA3, SRP14, DBI, MRPL35, MT-ATP8, THSD7A, STAT2, CENPA, BUD23, WBP1, SRF, EIF5A, DUSP7, HOPX, SLC45A3, USP6NL, RPA1, ERG28, MAN2A1, CPD, CCDC86, TFDP3, UQCR10, TGFB3, TRPM3, MGST3, PLG, E2F2, NIP7, RPS6KA2, MAP3K5, SRSF7, GSK3A, TPRA1, PDE7B, CCL26, ETF1, CEP164, ATP5MC3, E2F8, GRIN3A, ANTXR2, STAT1, UST, PSMD2, NDUFS7, MMADHC, MCM6, LLPH, DENND2D, DENND1B, SLC38A2, EXOSC1, HADHA, HDGF, CD82, TMSB4X, FOS, SF3B5, EIF3I, VAV3, DCLK2, TRAT1, CCT5, PSMC5, POLR2J, ATP5PO, SEC13, GPR162, SLC7A3, KIF4B, NDUFS5, GATA3, RSAD2, E2F7, KDM4C, DDX24, TRIP13, SPATA13, SUDS3, NCAPH2, MICOS10, BUB3, CKS1B, MRPS11, KIF20A, MPC1L, COL4A2, TPT1, P2RX7, CYCS, KIAA0040, NUDT16L1, HMGB2, ENO1, PHPT1, HSPA4L, ARHGAP29, RAD23A, POP5, EIF5A2, CCL5, GNB4, COX5A, ZNF593, ACP1, DGKB, MDH2, MADCAM1, KCTD9, ATAD3B, ATP6V1G1, NDUFA13, ACIN1, TENT2, UBE2R2, MAPRE2, CEP170B, MRPL18, DOCK10, UROD, CDCA2, FTH1, KIF11, SDK1, LSM6, TSHZ2, MRPS24, PHF3, CDK2, INHBE, BID, PDHB, GNAT1, IFI6, HSPA5, AMD1, PDCL3, ARHGAP15, MAP3K8, NOP58, MT-ND3, SIPA1L1, THYN1, CHURC1, RAD51, TRIM8, FUS, MRPL30, H2AX, MT-ND4, SSB, ABCG1, MRPL58, MTFR2, RALGAPA1, SNX24, RNF213, KLF2, TKTL1, MT-CO3, MED29, ZNHIT3, SLC25A32, DAPK2, EXTL3, UNG, PML, IL12RB2, KSR1, DPF3, OTUB1, ARHGEF12, YIPF5, TARS1, DLGAP5, NDUFB1, PCGF3, CNIH1, CHEK1, PRR5, MT-ATP6, DDX17, RASA3, ZFP36L2, CHD7, BIRC5, RNF216, CNTLN, ATP5MK, CAPZA2, PTGES3, SPIC, NDUFC2, IKZF2, MT-ND5, MCTP2, SDHAF2, DSE, RAP1GAP2, ARHGAP27, DPEP2, SEC61B, TIMM22, NSA2, RBIS, TSPAN17, MRPL23, U2AF1, HMGN4, RSL24D1, DOK5, TBC1D14, JAK3, PCNA, BTG2, NAA50, IL1RAPL1, PHTF2, ART1, TES, ZNF521, EBF1, DUSP4, CIT, ST8SIA4, FAM174C, LRRC4C, GTF2A2, SEC61A1, CAMK2D, NDUFS3, PSME3, MAK16, EIF4G2, CDK14, DNAJA1, FAM117A, NUDT21, EML4, LMNB1, NCAPD2, APRT, MRPS31, E2F3, RSRP1, CBX5, APBA2, PNO1, PA2G4, STK17B, NRP1, ARHGAP10, YTHDC2, NRK, FNBP1, H2AZ1, RPL17, KIF15, CMTM7, MCM5, RWDD1, WBP1L, FOXO1, DENND4C, SRM, OSBPL7, C1D, CHTF8, BICRAL, ATP5F1E, TSNARE1, TXN2, PHC2, LDLRAD4, CCT2, EPB41, RPL38, RRM1, CYP51A1, MYO1D, CLTA, ATP5MC1, SGO1, RCL1, TPX2, ACSBG2, NDUFB9, NET1, RPS24, TOX, PSMB2, PHF5A, BTG1, NDST4, NUSAP1, ATP1A1, GZMM, MRPS18A, AURKAIP1, ERRFI1, WNT5B, CHCHD2, BUB1B, UQCRFS1, NUP43, CYB5B, EIF2A, MYL6, GEMIN6, SNRPC, PPFIBP1, NAT10, FNTB, ATPAF1, HIPK1, CRIP1, BUD31, SNRPB2, IL6ST, PIM1, YIPF1, RAPGEF6, PSMA4, ARB2A, PTGFRN, RFC5, RRM2, YWHAE, SPHK1, CCNY, CHORDC1, LDB1, CKAP2, TCF7, OTUD7A, PRKACB, NDUFS2, GARRE1, SETD5, LRP2, TOX2, DGKH, MCM2, SLC16A1, CEP55, MRPL20, ENAH, CDK1, BLMH, RGS9, G3BP1, ZFAND3, IFNGR1, CENPX, ATP5IF1, NDUFV1, DAPK1, LAMTOR2, TBX21, PLXNC1, ACSL5, MGAT4A, NPM3, IFNGR2, ATP5F1C, SRP19, NR4A3, NDUFA2, MELK, NOP56, CSE1L, TFRC, RPL6, COL9A2, ETFA, PELI3, HDAC4, BRCA1, SUMO3, HPF1, MXD4, PREX1, CCT8, CHLSN, MCRS1, COX20, FCHO2, PSMD7, MAP3K3, STOM, CELF4, AFF2, KARS1, ALOX5AP, RPL7, DUSP16, ZYX, ERBIN, HSPA8, ZEB2, HAUS6, HMGB1, RORA, HIVEP1, BATF, ACAD9, IPO7, ARHGAP6, MRPL3, SMS, UBE2E2, MRPL45, MANF, HCN1, NMRK2, SNRPA1, RPL37, SH2D1A, RPL36, PIK3IP1, RAPGEF2, RAB43, TARP, TMEM164, NR3C2, GPATCH2L, SLC25A3, BCL11B, ARPC4, RNF208, SERF2, MYT1L, ATP5MF, RPS15, ACTL6A, DNMT3A, NDUFAF1, MTFP1, SLC25A39, NCOA2, MGAT3, C5orf63, RUNX3, ELOF1, IMPDH2, H3-5, SAMD9L, FKBP1A, EIF3E, SNRNP27, RAN, SH3BP5, GIMAP6, SEC11A, MAP4K4, RPLP2, ATP5MJ, DDX3X, PSMD3, ARPC5L, ETS1, CCT3, MRPL34, CUX1, DND1, WDR7, ASPM, HERC2, RYR2, CWC15, MCTS1, MRPL10, INCENP, CCR2, UBE2N, TRUB1, TMEM9B, DENR, ENC1, SSR3, FGGY, IER5, DNAJC9, CD3E, UBE2U, SNRPD3, RSF1, LCP2, GNG10, TTYH3, OIP5, CD74, BCL2L10, HELLS, RPL27, FASLG, LNPEP, HSCB, EIF3M, SLC9A5, NUDT1, POLD4, TXN, NEDD8, NCAPG, DAD1, ITGA1, H4C9, SATB1, SETBP1, SREK1IP1, CISH, MYC, CDT1, ZC3H11A, IL18R1, BASP1, PPIP5K2, ARHGAP11B, MAST4, GADD45A, FKBP3, HS6ST2, DHFR, BTF3, CENPS, PSMB4, CBX2, PITPNM2, ERGIC1, RAD21, JUND, HDAC9, MIS12, DNAJC15, ZNRF2, TACC3, PIK3C2G, MICOS13, OASL, COX7A2, RUVBL1, NUCKS1, ATAD2B, AK2, YWHAG, POLR2C, DKK3, MT-ND6, HNRNPLL, SNRK, DSTN, RPA3, PAN3, WASF2, TXNL4A, MBOAT1, SMIM7, MICAL2, ZMYND19, ARF6, COA7, EEIG2, NDUFA11, TUBB4B, G6PC3, NCAPG2, HS6ST1, CD40LG, CEP20, RPS2, PRKCE, RPL29, LPAR6, TRAPPC6A, EMP1, GPS2, MRTO4, PIK3R1, GADD45GIP1, MTHFD1, COA3, RHOH, RPL30, DHX33, RGS17, LYRM4, ARHGEF3, SNRPD1, RIF1, AUH, MRPL41, PRKD1, RAD51B, SPAG16, EXOSC3, SOD1, TTC32, SLA, CLGN, SSBP2, TMX2, PPIB, NDUFA8, JTB, IMP3, SLIRP, PRDX1, EIF3F, SNW1, SRSF3, LRBA, CHAF1A, CALCA, MICAL1, ERC2, RRP7A, UBFD1, PRF1, RPL8, IGF1R, MED20, IFIT5, CERS2, FLNB, IFT20, LBR, INPP4B, PDZD8, FYB1, TIMM17B, FMC1, ARL15, MRPL15, MYO1F, HEXB, NMT1, ADD1, FEN1, CCDC15, ALDOC, EFHD2, NUDCD1, MCPH1, MRPL12, NDUFB7, CD81, IAH1, POLR1E, IGLL1, IL7R, ANXA6, JMJD6, KMT2C, HSP90AB1, SUGT1, CMIP

Column: 41598_2025_86174_MOESM2_ESM.xlsx-Supp_Table_8-Unnamed_0
Genes (263): PIK3AP1, MT-ATP6, KMT2C, MGAT5, SESN3, PPP1R12A, NFATC2, JDP2, TLE1, TNFRSF18, MT-CO3, NYX, JUN, ARID5B, ATP2B2, CCDC50, LCLAT1, MT-CO2, IL13RA1, MT-CO1, SRRM1, INSC, XCL1, SEMA3C, NR4A3, JUND, SLC12A2, ZC3H12D, ADAMTSL3, XYLT1, TRIM71, NR4A1, KIF27, PITPNM2, SLC38A12, ERRFI1, ACSL3, SINHCAF, NRP2, BTG2, NIPA2, OSBPL3, NCALD, LBH, PDE3B, TMEM123, ARHGAP39, PHLPP1, TIAM2, PRKAR2A, SLC25A47, BCL2, MAPK10, TRIO, ROCK1, LARP4B, CCDC57, IRF4, EXTL3, PMAIP1, SLC2A14, SCUBE2, PTPRS, DENND1B, HBA1, ELMO1, MAP7, CDK14, SLC1A2, DOCK10, HDC, VPS13D, FGF18, INPP5F, SLC24A3, DUSP1, RGS1, PITPNA, SIK1, NFKB1, HSPB9, GNLY, SLC22A1, NEURL1B, NEK10, THAP10, GPR183, GPR155, VIM, LRMDA, MT-ND1, SLC16A10, CCNY, MAMLD1, DISP3, KIF13A, EZH2, ST8SIA2, CCNL1, INPP5A, NCOR2, SH2D1A, TNN, ERN1, BCAS3, JCHAIN, SLC6A6, NR1D2, AOAH, C2CD2, RAI1, FGD4, YEATS2, BIRC2, RGS4, ZNF521, ATF3, HS6ST2, RAP1GDS1, UBE2N, KDM7A, SNX10, FNIP1, GADD45B, PPP3CA, RNF150, IGLL1, KHDRBS3, FBXW11, NR4A2, PECAM1, GATA2, BMAL2, KIAA1549L, SLC7A5, TPD52L1, FBXO11, HIVEP2, CPEB2, RCOR3, TBXAS1, SDK1, HS6ST1, SPSB4, RPRD1A, MYO10, ATP2B1, PPP2R5C, INPP4A, ADGRL3, ITGB1BP1, NDST4, FBRSL1, WDFY3, CSNK1D, UBASH3B, RNF217, ALCAM, PPARD, ITPR2, VEGFC, TLE4, TERT, S1PR1, EBF1, HIVEP1, EPB41L5, ZEB2, DNAH7, SIPA1L1, TNFAIP3, BCAT1, PDE4D, P2RY8, ARHGAP24, ZSWIM6, GNAI1, BCL11B, ATL2, FOSL2, ARHGAP21, CALCA, CBLB, XPO1, DUSP5, STAB1, MAN2A1, SLC5A1, KCNQ1, CLASP2, CYP27C1, LUC7L3, PPM1K, NDST2, MITF, EIF1, DOCK9, ZFPM1, NCKAP5, CDYL, ZMYND8, IRS2, PAK3, PER2, ALG6, SH3KBP1, BAZ1A, PDSS2, MCU, KCNQ5, FRYL, FN1, HOOK1, TNFRSF1B, PRTG, ITGA4, SACK1F, TNIP2, HERC4, AGBL1, ASAH2, RADX, RECK, SLK, IER3, SH3PXD2B, MAP3K5, UBE2J1, ZBTB20, TARP, FNBP1, ZBTB21, NUAK1, JARID2, TP53BP2, MYO1C, ARFGEF3, RAPH1, RASGEF1A, TMSB15B, TNFRSF9, SIPA1L2, EZR, TANK, EPB41L2, VPS54, IFRD1, NFKBIA, RPL37A, EIF2AK3, KLF6, ARID4B, N4BP1, RBFOX2, FYN, RUNX1, MBP, ZBTB47, MAP4K4, PLCG1, LRP8, NFATC1, FBXL2

Column: 41598_2025_86174_MOESM2_ESM.xlsx-Supp_Table_9-Unnamed_8
Genes (252): NFKB1, MYBL2, HNRNPU, BICD2, MYH9, NCK1, BAZ1B, ANKRD44, BASP1, FOXN3, ERMARD, UBASH3A, FUS, TNRC6B, DNAJB6, PHIP, SSU72, PRDM15, UBE3A, MAP7D3, GNB4, KMT2C, RLIM, ABHD17C, KDM5A, FOXO1, RUNX1, CUL3, KIF20B, PPFIA1, HSBP1, ZNF711, KLF12, MARK3, PBX1, WDFY4, CD247, MTA3, TRPS1, STAG2, TRAPPC11, PTP4A1, PSTPIP1, HECA, ZNF827, CCDC88B, EXOC4, PPP2R5E, FBXW11, RAD51B, TTYH3, BRAF, HCLS1, KLF6, TRUB1, DOCK10, CAT, USP38, NAA15, EDEM1, VPS45, CMIP, ITPK1, WDFY2, ERGIC2, SATB1, UBAC2, BLK, SARAF, PITPNM2, ROCK2, TBCK, SMCHD1, BPTF, RPS6KA2, ITCH, PTPN4, JADE1, IKZF1, SUSD6, ANKRD10, RNF7, HERC4, SLC23A2, PRKCH, EIF2S2, GHITM, ITPKC, EMC2, EIF2AK3, ENDOV, DNAJB14, KIDINS220, XRN1, FUBP1, STK10, LRBA, FOXP1, SH3PXD2B, PACSIN2, RIPOR2, MYCBP2, N4BP1, TRAPPC8, CD200, VPS13B, PPP3CA, FOXK2, JARID2, TMEM245, ESYT2, SUCLG1, HLCS, SRPK2, IRF2, BCL2, ATRX, PRKD1, UBXN4, POLA1, RALGAPA2, STX8, MBP, TAB2, KDM7A, RCSD1, LRCH3, PLCL2, SLC12A4, TM9SF3, HERPUD2, PTPRA, RUNX3, SYNCRIP, KPNB1, FRYL, MTMR6, LCLAT1, HIVEP1, ADK, KCNQ5, SUPT7L, TUBGCP3, TTK, EHMT1, ITPR1, DDX24, FAM53A, ARHGAP15, CAPRIN1, LPIN2, MGAT5, TBL1X, RHOH, VAPA, CYFIP1, ARID1B, FBXW7, MAP2K4, DENND1B, SCAI, RNF144A, PHF3, SH3BP2, CDK14, CBLB, AFF4, BIRC6, ZNF407, RRM2, ASCC3, TNIK, ACTN1, GRK4, GALNT2, ZMYND11, CARS2, LRPPRC, CHD2, ARHGEF3, UBE2H, SLC9A9, FYN, AHCY, AKAP11, TMEM123, JAK1, MOB4, PRKCE, RAPGEF2, CREB1, PHTF2, CDK17, CALM2, NDC80, GRK3, EEPD1, CLOCK, USP7, YY2, SCAF8, RNF144B, MBD5, MACO1, CHM, SPIC, ATF7IP, RBM26, ARHGAP24, SVIL, ADD3, IP6K2, FBXL5, LMNB2, GPR132, SAMSN1, DNAJB9, DUSP22, TOX, P2RY8, URI1, USP15, SCAF4, MIB1, FBXO32, TTC7A, CD44, MPC1L, MNAT1, NCOR1, SEL1L, LPCAT1, MAP3K4, EBF1, KIF5B, BMS1, UTRN, TNRC6C, DPYSL2, HNRNPA3, NPM1, MBNL3, TNFSF11, ATP10A, ALG6, PCID2, STIM2, ITPR2, EXOC6, KDM6A, MLLT10, VEZT

Column: 41598_2025_86174_MOESM2_ESM.xlsx-Supp_Table_10-Unnamed_1
Genes (167): NAA15, ITPR2, PGAM1, RPS6KA2, GDF3, FOXP1, MRPL35, TIMM17B, ERGIC1, TTYH3, THOC3, MARK3, WDR77, ATP5PB, RAD51B, NDC80, PRKD1, KPNB1, P2RY8, DSTN, KLF12, MBP, RNF144A, PHF3, ARHGAP24, KMT2C, ETS1, NDUFA7, TTK, MIF, DOCK10, JARID2, GIMAP1-GIMAP5, CD6, FRYL, KIF20B, MYH9, DDX24, FBXW7, RPS25, RHOH, PRKCE, TBXAS1, MTCH2, SLC9A9, FYN, GNB4, POMP, GNLY, LCLAT1, RUNX1, UBE2J1, NMRK2, PPP3CA, HIVEP1, N4BP1, CMIP, EIF2S2, EBF1, MPC1L, CCT3, DNAJC9, TMEM123, PML, CHD2, IFI6, POP5, EXOSC1, KNOP1, NFKBIE, VPS13B, ATP10A, WBP1L, FNBP1, UTRN, LRBA, LMNB2, TNRC6B, PHTF2, GPR132, SMARCC2, NDUFA13, TOX, POLA1, UBASH3A, SYNCRIP, BMS1, ARHGAP15, COG5, RPS15, BASP1, ARHGAP45, PTGES2, TMEM9B, DENND1B, RFC5, RRM2, SUMO3, SATB1, PTPRA, SPIC, P2RX7, DAZAP1, RASSF5, RAPGEF2, TRPS1, RUNX3, HERC4, BAZ1B, RCOR3, JTB, LRRC34, ATP5MC3, GPX4, AHCY, ANXA6, EIF2AK3, BCL2, RASSF1, MBD5, CD74, MGAT5, JAK1, ARHGEF3, TCP1, NUDC, SH3PXD2B, CBLB, FANCL, FBXW11, ANKRD10, KLF6, MCTS1, GHITM, CALCA, NFKB1, NR4A3, TNRC6C, LSM6, GZMM, ALG6, MYBL2, ITGA4, H4C15, ATP5MC1, TBL1X, CALM2, FUS, DNMT3A, IAH1, PITPNM2, TFAM, RGS4, CDK14, TRUB1, RIPOR2, RAD51, POLD2, FOXO1, KDM7A, YWHAE, H4C9, CD44, UBE2H, ANP32B, KCNQ5, ADD3
